Source: Rummagene, which extracts columns of genes from supplementary tables. Genes are given as human symbols even where the study used another organism, and not in the table's order.

Genes (2349): MTHFD2, ZNF75D, ANKS3, QPRT, SERPINA3, KDM1B, FUS, TRPC4, TMEM54, AKT2, SLC66A1, COCH, EPN2, KXD1, CHCHD4, CAPN10, ATPAF1, ATG9A, WDR54, CCNL1, LMBR1L, ASF1B, UBAP2, ISYNA1, ALKBH3, PFDN5, TRAF6, ELOVL1, TPRA1, SCUBE3, ME2, PLXDC1, BCS1L, RTN4, TPCN2, DNAJC4, CCDC77, CLN3, FDPS, DAB1, WDFY1, U2AF1, FOSL1, ACSM5, LRRC36, KMO, CCDC150, TAC3, MARK2, ARMCX2, PDLIM3, SCLY, ZNF684, CDK10, RELCH, NEU3, PITRM1, CASP9, CLEC1A, CCT7, TMEM139, ZC3H7A, QDPR, XPNPEP3, MED24, UPRT, TAF1A, FOXO1, ESRRG, ATP5MG, MMAB, PROSER1, CWF19L1, NAPA, SEC11A, RCBTB2, LATS1, DPH5, SH3GL3, TMEM267, PLD3, SMC2, LAMB2, SLC38A5, SLC12A9, ABHD3, CMC4, SLC66A2, ZNF732, CRIP2, SLC22A11, STAC, KRT19, COMMD3, NASP, TSEN15, NRM, BACE2, TNK2, ATP6V0D1, TIMM9, DENND2B, SLC35D2, PSPC1, DBNL, PLEKHA1, NDUFA5, CEP68, TNNT3, RIMS2, ADGRE5, MOB1A, CEP83, SARS1, PLCB3, PDLIM4, C1orf50, CFLAR, GP2, PPP3CB, CSF3R, FASTK, TRPC6, FAM193B, PAX5, NAA25, TM7SF3, TANGO2, E2F6, PPP2R1B, PCM1, RALY, TSPAN14, ACTG2, CASP4, PAX6, COPS7B, MFSD8, SMARCD1, RPS3A, TCP11, NELFA, UEVLD, OXR1, IKBKB, HSD11B1L, GGACT, NOP16, NSL1, PDSS1, ZNF823, CSH1, TFR2, ENTPD1, CROCC, ETV7, THEMIS2, PLEKHG3, MBP, KIAA1217, G3BP2, PML, SLC29A1, PPP4R3A, BTG3, CSK, ADARB1, IFI27L1, WBP2NL, G6PC2, CES3, BSG, RAB3IP, PRSS16, RAD17, CHTOP, ST3GAL3, ALKBH1, PIK3CD, RNFT1, TOP3A, VAMP3, MS4A14, RAB34, ARHGEF7, SALL4, MTMR4, SLIT2, SNAP25, PDLIM1, INPP5J, DCAF13, MYT1, ARL13B, VRK3, QSOX2, GRK2, XXYLT1, FGF14, TMEM45B, EIF2B5, AHRR, ANKRD10, SLC47A1, DAOA, DAGLB, POU2F2, ERMARD, MPDU1, TPM2, DCAF4, ZNF226, NCALD, PVR, PUS7, SLTM, GINS3, LMNA, YEATS4, NAT1, ZNF268, NTAQ1, BUD23, MPI, PLSCR4, RAB4A, LCA5L, SLC68A1, EVA1C, ARL6IP1, HELZ, MECR, TSC1, CFAP119, ZFAND4, BCAP29, EFEMP1, PSME3, MRPS25, LYPLAL1, ENTREP3, HPS5, ANAPC10, FOXJ2, DCHS2, FGD5, AGPAT4, ACVRL1, USP47, KHDRBS3, CLCN4, STEAP2, TUBB6, SERINC1, SIRT6, ADD1, MINDY3, GALNT6, SLU7, SNAP23, CPEB4, QARS1, GOLT1B, TPD52, SH3GLB2, SEC22A, MED16, GRIA2, MFGE8, PPHLN1, P2RY10, SKIC8, IFI44L, MTMR10, CYBC1, SMUG1, AHSA1, HIBADH, COA1, TUBGCP2, UBE2D4, IMPDH1, ICMT, SAP30L, UROS, DCN, NOLC1, DCAF8, CNOT6, DHRS9, GAPVD1, TIMMDC1, SRI, PCBP4, HDAC10, GTF3C5, PLEKHG5, CTBP1, MOV10L1, TPM1, TGOLN2, ENTPD6, GLI2, NQO1, GSDMB, TBC1D4, AGAP3, PYCR2, PDE4A, TOM1L1, IP6K2, CIZ1, IL24, SNX3, VEZT, SEC24C, PTS, CALU, SLC33A1, CD53, PTGR2, MIB2, HNRNPC, ZNF18, PROC, PAQR3, PRDM6, ACADVL, MGME1, RPS3, AP1G1, AP3M1, SZRD1, SNRPN, MMP19, RGS10, RIPOR1, SCP2, PMPCB, MSTO1, TMEM168, PRMT7, KPNA1, LEF1, LRR1, PTK7, BOK, ELMOD3, CIITA, MAD2L2, HERPUD1, CLEC4A, ARPC2, NIPA1, NXPE1, MAGED2, ZNF589, TTC33, EIF4ENIF1, PRMT1, MCOLN2, RALB, KATNA1, CHMP3, GUK1, FAM53C, SCN5A, ALDOA, RGS3, PDPK1, VPS41, PCGF1, FLAD1, RNF34, CXADR, KLHL32, ARHGAP20, ACAD8, CTNS, RMC1, ABHD12B, FBXW11, AEBP1, GPR107, FGFR1, TIAM1, NUP35, EPS15, RAB1A, NOP58, PDZRN4, TCF7L2, ANKRD6, RUBCNL, CEP78, CSDE1, SLC1A2, LTAP1, ITGB6, POLD1, NUDC, LY9, UBE2B, YAF2, NEDD1, WSB2, LTBP4, COPS7A, TMEM14C, NAALADL1, DARS2, TMEM175, PIKFYVE, SLC35B1, METTL15, RSKR, IKZF1, ARF3, TSNAXIP1, SRSF11, SMAD2, CASP1, BDH1, RIMBP2, RPAIN, ZNF185, HAPLN4, EEF2, P2RX4, NDUFB6, DELE1, ZNF195, OSER1, BECN1, GRM7, UBL7, TWF1, MFF, ADCYAP1R1, EDNRA, SERPINB3, NAGK, MTRR, DENND5A, SIRAL1, CBFA2T2, ESRP1, ADH4, TUBD1, HIF3A, CRYZ, BPIFB1, HACL2, TEDC1, LMF1, DPY19L4, MIEF1, DDX5, SCAMP5, PDE8A, NMNAT3, MAPK8, ST3GAL1, RNF14, RCL1, PDE9A, RAPSN, CSNK1D, IGFLR1, CYB561A3, XAF1, KLK2, NFYA, TTLL1, TXNL4A, SPINT2, REV3L, EDEM2, POGK, MBD1, SLC7A8, NEDD4, CHD6, RBFOX1, MAPK7, ANAPC16, MYBBP1A, ARRB2, BRAT1, SPOP, NDE1, NGRN, SEH1L, MEAK7, TMPO, TASP1, DIABLO, PDIA3, KLRD1, UBE2C, SPATA7, GPR108, ETV4, THEMIS, CCDC126, BCL2L13, MYBPC1, ACYP2, DNAJC24, LHPP, NET1, ANKDD1A, ACAD10, PRPF38A, TSPAN12, DHDDS, AGTRAP, ERBB3, ENDOU, CCNDBP1, CDK5RAP2, PHC2, ZNF133, MBD4, ECHDC2, CDC42BPA, CARS2, TMEM165, SERPINE1, MTRF1, MS4A7, CCDC14, TOR3A, HDAC3, ZNF3, ESAM, PKM, PXYLP1, NTPCR, TMEM106C, ABI3BP, PEA15, USP16, RELT, RASSF1, WRNIP1, DRAM2, MAPK13, PHKB, MAPKAP1, MTCH1, REEP4, LAMP2, ERG, RNF185, TMEM123, CAPRIN2, RSRC2, NUDT4, DTNA, XRRA1, PDCD10, AK2, CD84, ASCC1, LDAF1, M1AP, DMAC2, INTS3, TMEM59, TCN1, DNALI1, GLT8D1, WWC1, STAM, PPP1R12A, BGN, NUDT7, IL31RA, MRPL37, DENND3, SIGIRR, SH3YL1, FKBP7, PAK4, ACTN2, MMS19, NOD2, MLIP, KLK8, TRAPPC3, GJB6, BCAS1, MAP1A, ALOX5AP, SEPTIN10, MIGA2, DPH7, RDH11, PAOX, DUSP3, ADAM33, RNF170, ANKMY1, MID1, SLC16A4, CREM, FRMD5, GMPR, BAD, ABLIM3, MPZL1, AOPEP, HMCES, NDUFS2, CLCN1, CAMLG, TMPRSS13, PPP1R37, AIP, WDR20, COQ5, HYAL1, HAGHL, H2AZ2, CDK5RAP1, UBE2N, KCNT2, POLL, HEATR4, RBM3, PPRC1, SLC43A2, EXOSC9, SWAP70, ALDH3A1, TMUB2, EMC4, RARG, LETMD1, PHF1, MAPK12, COPZ1, ZNF415, EYA2, CMTM1, SLC43A1, SNX17, GMPS, PTCRA, ZNF691, PHC3, GSTA4, DHODH, ADRM1, SLC38A1, PCLAF, SIGLEC15, SLC37A3, ARHGAP17, EOGT, CD44, VASH2, TBC1D25, NFRKB, PPP1R42, NPSR1, THNSL2, STK25, PDE1B, RAD51, OSBPL9, HRK, HACL1, PIGX, IGBP1, CCNI, UBA1, PHKG1, TRO, TMEM230, VAPB, KLHDC3, UNK, TARBP2, TINF2, COX14, CDADC1, ANKZF1, AP4B1, FRG1, ITGB5, HTR4, CELSR3, LRRN3, CCT4, CYB5R3, DOCK9, TMPRSS5, MUC1, SCN8A, FAXC, MKI67, BABAM1, TARBP1, SAMM50, GAK, FAIM, ZNF707, WNK1, PGR, CNDP2, CAMK2B, SLC25A27, PIP5K1B, SDR39U1, COPS8, HK1, GALNT15, CD22, ARFIP2, LYSMD4, PITHD1, GALNTL5, ALG8, PLAUR, CCDC152, ACAP2, SLC28A1, PRDX5, KYAT1, GPHN, STXBP5, GPCPD1, EIF3I, GPI, LONP1, APEH, MED20, IL1RN, PTER, VPS26C, GTF3C1, NUBP1, ACTR1A, CHMP2B, NEIL2, GUSB, SEC16A, PNPO, KHDC4, SLC25A31, VPS26A, INTS8, VCPKMT, FN3KRP, RNPEP, PIGP, TMEM143, OPRPN, CAMKK2, NAGPA, KIFC3, TM9SF1, ENOX1, CNIH1, STXBP2, CACNB2, R3HDM4, IL32, SCAMP3, JAKMIP1, MOK, MVP, ADCK5, DAG1, DOK1, INO80E, GFAP, CLHC1, DLG3, TBC1D22A, LITAF, ITGB1BP1, PTTG1IP, KIZ, PAQR6, ATP2A3, GPM6A, PIP5KL1, ATG5, SLC26A8, EIF4G1, ABHD2, IL18BP, CENPH, KANK4, MLF1, ZNF484, LY6E, RBFA, DCAF6, PBX3, CA11, RFT1, ARK2C, PTGER3, CNPY3, BCL2L11, LUZP2, FCGRT, SIRPG, AKR1A1, CIDEC, DNAJA1, BORA, FAAP24, VPS45, KARS1, CGRRF1, HADHB, NFE2L2, OBSL1, CES4A, ETFDH, CD6, PELI1, TPD52L1, ABCB8, MDH1B, HMGXB3, BEND6, CDCA3, SEPSECS, SSH1, CRHR2, GTF2F1, CD1E, ACOT9, FCAR, SSR2, ITPA, CPA6, C20orf96, GSR, C2orf80, NMRK2, MDH1, LONRF3, FRMD1, STEAP3, SMC4, KRTCAP2, DCST2, METTL26, EEF1D, BCL7B, UBA3, TACC2, NDUFB5, RUSF1, ISOC2, ARMC6, APOD, TRMT11, TMEM234, ZKSCAN5, OAS1, HELLS, KIF11, ZNF300, TMTC1, LAP3, ARHGAP4, GGCT, ALS2CL, FRMPD2, PTPN22, NUP205, COPE, CA1, SULT1C2, PMM2, NFIC, GLB1, PPIC, PGD, FEZ2, REXO2, GALNT14, SLAMF1, AIFM1, RAD51D, TLR4, SPHK2, GLUL, KRT3, LCOR, FMNL2, HDX, IFT25, ZNF875, NGLY1, DMPK, NRG1, LEMD1, SLC25A20, TAC4, SORBS1, KPNB1, ATE1, ASPSCR1, PXDNL, ADPGK, CHD1, GMFG, TMCO4, KIRREL1, ZNF821, SLC29A2, DUS4L, MPP7, SLFN11, GYG1, CD4, DMAP1, AUP1, VPS35L, FLRT2, SEZ6L2, COQ9, MCRIP2, PEDS1-UBE2V1, KIAA1191, PMEL, GRHPR, KBTBD8, STAT1, PMP22, AVL9, TSPAN17, QSOX1, ZNF346, KCNN4, RAB43, PXN, EPRS1, FGFR2, EIF5A2, DDX55, FSTL1, MFN1, TSLIG1, TESPA1, PLEKHA5, AIMP2, CARD19, NUDT2, LMBR1, CPLANE1, TMEM130, SINHCAF, UBE2E1, PGM3, DHX30, PNPLA8, PCSK6, SEPTIN6, HOOK1, SLC2A8, TRMT1, TPD52L2, NAPRT, LYRM1, CHTF18, ACSL3, BOC, RELB, RARS2, UBR2, TOP1MT, YIPF4, CLDND1, ZNF239, GINS1, MAPT, RPL8, ADGRL2, POLR3C, RUVBL1, BUB1B, PPIP5K2, IRF2, RHBDD2, C1orf162, ACTN4, HSD17B3, TERT, ACOX1, COQ4, WARS1, COQ3, MMP8, CAMK2G, KCNG1, ZNF667, NIPSNAP3B, DEDD2, SAT1, TCF12, LGALS3BP, PPP6C, BMAL1, TMEM8B, ARHGEF40, KMT2E, SPINT1, FEZ1, TNFSF13, MYBL2, TBC1D15, GIT1, CD59, IKZF2, BIN3, CREB1, ARMCX6, RRM2B, CYRIB, SMC3, OCIAD1, STRN3, DFFA, TESMIN, AP4S1, MBNL2, SLC6A9, ACSF3, HHLA2, PHYKPL, SF3B3, RHOD, TEX264, ABITRAM, ORMDL3, ATP6V0E2, FASTKD4, SORBS2, TOLLIP, UBAC2, GLS2, RHBG, MTFR1, PRIM1, GORASP1, CAPZB, CEP63, HMGCL, FGR, FHAD1, LSM1, ATP6V1A, HEMK1, GTF2H1, PPP1R1B, TADA1, CCDC138, DHRS4, BCAS4, NPTN, TC2N, NUMA1, P2RX2, CORO6, CCDC90B, MTMR14, HFE, ELP6, FBF1, CPA1, ACAT2, TMEM14B, ST18, CTNND1, OGA, C9orf43, ZBTB32, ARL8B, IQCK, TKFC, STARD4, LYPLA1, NAT9, REV1, STYXL1, HNRNPH1, CTDP1, CCNH, KLK11, KLHDC10, ABCB6, SLC6A15, ROBO3, STYK1, TACC1, MORF4L2, RAB29, PTP4A2, RNF135, QPCT, TEX10, TNPO3, NDUFA10, TTC13, SLC6A16, ZPBP, EDA, TLE1, NDUFS8, PARP6, SCRIB, ODF2, SAMSN1, CABYR, ZNF621, USP10, CA6, SAFB, DNMT3B, KLK13, LDHC, ZNF410, METTL4, NOP14, HPGD, DCP2, TMCO1, HDLBP, TUBB4B, SUOX, PXK, PTPN13, FARP1, HSPA14, NRDC, AKNAD1, ZBTB46, DAB2IP, NUMB, PFKFB3, TPX2, PRDM8, STT3A, PHF7, WIZ, ADAM10, GPM6B, RNH1, IL17RC, THUMPD3, TRIT1, PHGDH, IL1R1, RHOBTB1, CD164, HSPD1, CLEC4E, PUS1, WIPI2, TP63, SYVN1, THSD1, SH3BP5L, GNB5, DOK2, ZFP64, AFAP1L2, UPP1, CPSF7, MPDZ, ZFAT, MUSK, DPM1, SEMA3G, NBEAL1, DDX6, PNPT1, SLMAP, P4HA2, DGKZ, CFAP298, TBX2, STK26, ARHGEF10L, NOD1, ZSCAN25, MRPL52, MARS1, GFRA2, CCT5, DTNB, ARFIP1, WFDC3, TFCP2L1, DRC9, MTA1, C1orf198, CD209, SPG7, KANSL3, OSBPL6, ARV1, GDPD2, SERPINA9, BRD8, ABCB7, C9orf85, ARMC8, PTDSS1, MYB, ANKRD53, PTK2, UBE3A, INTS15, ZP3, ANXA1, GDPD5, SRRM2, DGUOK, MLH1, TBC1D13, TTC8, SEC31A, ARMC3, DNM2, NANS, CASP8, VPS13C, TMEM268, TNFRSF1B, GIN1, MFSD11, PMM1, SEPTIN4, CPSF1, TNIP1, ACSS1, FAM13C, TRPT1, RPS2, OGG1, EPB41, UNC79, AKR1B1, ASS1, AMD1, CRB1, PSMG2, VPS13B, SLC22A25, TTC21B, AP3M2, DLD, SNX14, ELK3, DYNLT5, ACOT11, UQCRC2, EML2, METTL22, RWDD3, C12orf43, DNAJB5, F11R, POSTN, P3H4, PEG3, GCLC, RPUSD3, KIAA0319L, ELN, QTMAN, RWDD1, YTHDC1, ZMYND8, RIC3, WDR81, OAZ2, ZNF655, RRP36, MCRS1, SMTN, SLC25A17, TNFSF13B, TCF3, CCDC66, PGAP3, EDN2, DLG1, TGM2, CANT1, SP140, FGL1, ARID3B, CCNB3, FAM167A, CENPL, OGFOD2, KLRF1, TCERG1L, MPP1, COQ6, FAM13A, CAPN3, HORMAD1, NVL, SLC7A2, MMS22L, DHRS3, VPS51, USF2, DPP8, PEX5L, CBY1, CD40, MARK4, UGP2, LRRC23, TCP1, BCL2L12, SCMH1, BCO2, ATP5MK, PSMD13, R3HCC1L, UROD, SPAG9, ANKAR, GABRA2, ZNF266, EXO5, ENTR1, RPN2, ILDR1, ANXA11, MSN, ZBTB49, TOP3B, RBBP8, YIPF1, RAB40C, ZNF334, NEDD4L, NCF1, TMEM147, ST3GAL5, GMPR2, SIRT2, ZDHHC7, CAMK1, ALAS2, RNF167, RALBP1, GAGE2A, CFAP52, ENDOV, POLR2G, SEC13, REPS1, LMBRD1, SSR4, ZNF213, MYL1, HBP1, TSEN54, CHD1L, NPL, FOXP1, TTLL9, RFC5, TTN, VEPH1, NFIB, ECSIT, MGAT4C, DEK, C2, SERPINF2, CELF6, PAPPA, SNRNP70, VSTM2L, LCN10, INSIG1, MYSM1, RAB23, CASP6, B4GALT4, ATP1B3, INIP, RHOT1, GLIPR2, DNM1L, TBCEL, APBB3, MPPE1, PAPOLA, BRCA1, SLC25A39, ZEB1, USPL1, TRIM14, PFKFB2, OPN3, STPG1, AIPL1, SEC31B, CELF4, LEO1, PSMD9, SMC1A, TKT, RGS4, SLC25A45, SMIM14, SEZ6L, TYSND1, SEC22C, TMEM68, ZSCAN26, SCARA5, CMTM7, GRIA1, NSD2, ADCK1, ZNF79, ANKS1B, FASN, CCN4, ZNF385A, CCND1, RB1CC1, ISCU, IQCB1, GNAS, OLA1, PCCB, SENP7, FBL, NFASC, HNRNPA2B1, HM13, ARMH1, SAMHD1, LYRM7, KLK6, ATXN3, UBXN11, POLG, SELENBP1, RER1, BCL11A, DNAJC15, ACHE, AMBRA1, CTNNBL1, M6PR, DPP7, ZNF548, OAT, NAAA, HSD17B6, FKBP1B, ENOPH1, CDC25C, SNCAIP, PTPRN2, SFXN2, CSRP1, LGMN, USP3, PRIMPOL, HEATR6, SERPINB6, OAZ1, SYNE4, PRKAR1A, IFI16, BRPF1, AKAP13, CCDC25, AIF1L, CHMP7, CEP192, MMP24OS, FMO4, ZC3H14, FHL2, SPMAP2, NLRC3, ROR2, TFRC, MPV17, SH3BP5, HAL, DEDD, NR2C1, SH2D3C, ABI1, NOL8, PDCD6IP, MCU, SNX1, POLM, EXTL2, UBE2K, STAT6, PMS1, MAP4, SOD1, SERPINE2, CHEK2, SEC16B, USP25, FBXL12, MS4A1, PNPLA5, METTL23, CATIP, BRPF3, PIN1, PHF21A, PKP4, CTSC, PLEK2, GMPPA, PPP2R5C, SLC9A5, EED, BIRC5, GNAI2, RBM5, NPFFR2, STK11, WSB1, CMTM5, MCFD2, GPATCH1, RBM23, POLR2D, IRF1, RACGAP1, EFCAB11, R3HDM1, TMEM126B, TRA2A, DHTKD1, GPATCH2L, KLHDC4, GPAT4, ZNF566, LRRFIP1, CD200, EIF3L, HABP4, POC1B, SARAF, STARD3NL, GLRA2, IFT43, HMGCLL1, ATG13, JMJD7-PLA2G4B, TTC7A, OARD1, SHISA6, SRPX, SH2B1, SMAD5, ITFG2, RHOA, TWSG1, CMTR1, ADGRA1, GGA1, APAF1, BCL9L, KCTD17, IRF8, LCORL, NIPAL1, MYO1G, ZNF559, ERCC1, SOX5, BLOC1S6, COQ8A, IRF7, ZPBP2, MPND, ANAPC5, COMTD1, XPO4, MVK, SLC6A13, ZNF202, YY1AP1, CSTF3, EMP3, POLR3GL, ZNF292, MROH7, MASTL, IST1, DCLK2, TIMM50, MDN1, ACP1, AP2M1, PABIR3, SERPINA1, PLSCR1, SMPDL3B, ROPN1B, ECHDC1, ST3GAL4, ARHGAP22, ADCY10, CTSL, UBE2J2, AICDA, ITM2B, HMOX2, MVD, FOXRED1, LGR6, CASP10, DDX49, APH1B, FBXO7, SLC22A12, ALKBH8, CCDC92, TALDO1, ERBIN, ST8SIA5, TMEM9B, SLC2A1, VGLL4, FDFT1, ANXA2, FNTA, EEIG1, CARF, NUDT22, PTPRC, WDR35, KHK, SYT9, PAM, POLK, ALCAM, RPP14, PIGB, ACTN1, CHN1, PIAS1, COBLL1, MGAT1, NME6, RRBP1, SUN1, ENO3, ZFAND3, DNAL4, KEAP1, ATP5F1B, IL15RA, SMPD4, LHFPL1, AIRIM, MCM7, IQCE, COL5A1, ADAMTS10, AZIN2, FAAH, POLR1A, VASP, ITGBL1, IL12A, ACER3, FZR1, INPP5K, CYP4F3, NCLN, FLNA, RAB5A, PTBP1, POLDIP3, ATG4A, MAP3K7CL, PMF1, ST7L, PIGG, PASK, STKLD1, SERGEF, ZNF664, MTMR12, LYPD6B, ZCCHC7, DIS3L2, ATP11C, MLF2, PROM2, ELOC, PEPD, ZNF74, PGS1, PTGFR, PBXIP1, HS3ST1, AKR1E2, CDK4, TRIM36, FMOD, PDCD4, CCDC24, TARS1, CSMD1, TNFRSF1A, FBXL5, TAF1C, PPCDC, MGST2, NONO, CD3D, GDAP1L1, MTA3, ABCD3, PRR16, EZR, SDHAF2, PPP6R3, CPZ, IFT81, NAP1L1, TAX1BP1, SUMF2, CPT1C, PPIE, CANX, KSR1, PAK5, KIF23, AP2A2, MLPH, TFDP1, CCDC88A, SLC14A1, MACROH2A1, ELMO3, ELP4, TMEM129, VKORC1, C4orf17, PRR5, TTLL7, DSN1, PNN, ARPP19, GPR137, TARS2, ATL2, DGKH, PLXNB2, MTX1, EIF2AK4, ANKRD13A, CLTA, PFKL, GLO1, MGAT4B, ENKD1, PTPA, ZCCHC8, GALNT10, HPN, PLPP1, CREB3L2, TRAF3, SLC25A37, PRLR, MS4A3, HAT1, CSNK1G2, PIGT, CTDSPL, FUT8, GTF2A2, PGAP2, PRUNE1, LGALS1, SERPINB13, PTAR1, RMP64, SEMA3B, FCRL1, PAK3, RPLP0, LTO1, DEF6, PARL, MATCAP2, CSNK1G1, SEMA6D, PHYHD1, RBM39, ZNF562, ATP6AP2, MTERF4, ATG12, TM2D1, GYG2, DNAJC25, HINT1, COX5A, SHMT2, TSC22D2, RPGRIP1, TM7SF2, CLNS1A, PARP16, USP8, AMN1, IMPDH2, RABGEF1, RPRD1A, MTSS1, GTPBP8, IFT22, ACOT8, NME8, HNRNPF, DONSON, TSNARE1, LRRN2, NPLOC4, MAP1S, PPFIBP1, TMTC4, TRMT2B, TMEM176A, GPAA1, TYMP, ZFYVE27, HID1, LRRC20, DERL2, CHID1, BFAR, INO80C, NUDT9, SPDYA, SIGLEC6, DYNLRB1, LMCD1, MAN1A2, RRAS2, LSM14B, CORO7-PAM16, SLC25A36, OS9, FCRLA, DCLRE1C, TRIM28, RPGR, EVA1A, FAS, FBXO8, SERPING1, HLCS, PEX6, GSN, GCNT1, CCM2, VPS50, HERPUD2, FAM107A, RAPH1, THADA, INPP5A, REXO4, P2RX6, CITED1, NIPA2, TMCC1, POU2F1, ING4, RBM10, ATOX1, PATJ, RPL5, CSNK2A2, LCN2, EXOC3L1, CHRNA1, IL2RA, FOXK2, SELENOK, KCNIP2, MARCHF8, MYG1, SUSD1, LYPD6, IL37, BRWD3, INTS11, EFHD2, ADAP2, GLYCTK, RPS5, SPARCL1, AGO3, NT5C3B, NF2, NUP107, SEL1L3, POP5, ATG16L1, NUDCD3, RNF181, CEP20, EEFSEC, GOLPH3L, LUC7L, E2F7, ZDHHC11, GYPC, FUZ, FUBP3, IL4R, HARS2, MRPL55, TRPC7, KIF2A, CPNE5, SKA2, TNFAIP1, TMBIM6, EAF2, ACOT7, SLAMF7, LIPT1, IRAK1BP1, PPP1CC, MTFR1L, TNFRSF19, TMEM39B, LEMD2, ADGRF5, APCDD1, DMKN, DNAI1, TBC1D17, EPB41L1, SRSF10, LRRC71, NUP54, SELENOF, MAP2K3, TMEM44, PAFAH1B1, SMARCD3, FAM3A, RREB1, ACTR3B, CRTAC1, ANXA5, C2CD5, IFT122, ATP6AP1, CD151, TMEM161A, ASH2L, ARF4, NAB1, LPAR1, VPS37A, SGCE, YWHAE, ITGB4, NMRAL1, PPARD, MROH1, CYP26C1, PHKA2, GRB2, SEPTIN3, CHFR, TMEM131L, SYTL3, GORAB, DNAJC27, DYRK1A, CARD8, AREL1, SLC38A7, CLEC4M, MIS12, HIRIP3, RBM28, UNC5A, ZNF573, DPAGT1, ZDHHC16, CSTF2, KDM8, PCBP2, CA2, PI4KB, PICALM, PRKAB1, ZMYM6, SNTB2, PHLDB2, ACAA1, ODF2L, PRMT5, NEBL, MKRN1, HEXD, IKZF3, RMND5B, SYP, CCDC81, CTSB, HPS4, MOV10, SNRPD2, UQCC1, EXD1, PCMT1, FBRS, NDFIP2, CAPN9, PDK1, DLAT, AP3B2, MDM2, ARSD, CMTM3, NDUFA12, IRAG2, FNBP4, RBM42, CCNT2, SP110, APTX, AFMID, HERC5, CLK3, EMSY, ITGAL, MYL4, CCR3, HAUS4, SREBF2, MTM1, ZNF326, RECQL5, RASSF4, C11orf58, BKGD, ARHGEF11, NDUFV3, DROSHA, ZNF331, SLC35C1, SLC41A3, BID, SLC5A9, SPATS2, RBBP9, SLC3A2, MAGED1, IL23R, APBA2, SETD2, KCNJ1, TUB, NDRG1, ST3GAL6, EDC4, RFX2, ZDHHC5, IDH3A, GSTZ1, GRAP, CIAO1, TXNDC11, OPRL1, RPUSD4, CD19, ARMC10, G2E3, CSMD3, CD300A, HNRNPR, RORA, DDB2, EXOSC7, NPAS1, HPS1, SPG21, FHL1, CDA, PPP6R2, ZNF444, TMC5, EXOSC2, ARSK, UBA5, KRIT1, TFB2M, PPP2R5D, ASL, NCSTN, FANCA, SRD5A3, SCML1, EPB41L3, METTL1, FAP, CATSPER2, CLTB, SEMA4A, SULT4A1, MTUS1, PIGL, SEMA4D, SLC29A3, POMT1, PLA2G5, MTG2, RCOR3, SRP72, MBNL1, RHBDD1, PRC1, COPS5, SLC50A1, RBPJ, POLD2, CYB5R2, HDAC6, CHTF8, ZBTB44, MEF2A, DCAF16, TLCD3A, SYTL2, N4BP2, SLC18B1, DCUN1D4, PROCA1, NR1I3, CYP2J2, HSP90AB1, SLC6A12, GNG2, GPR176, ZNF17, ALG14, TNFSF10, ATP6V1D, METTL5, IL17D, EPS8L1, PAFAH2, TTLL5, PDHX, EXO1, SPATA20, ABHD14B, SLC35B3, LAMP1, RNF2, FAM131A, HDAC11, RABGGTB, CDH26, NEK4, PKIB, TXNRD1, LOXL3, TMEM164, WASHC3, SLC25A3, TP53BP1, YPEL5, FOLH1, VIPR1, COL8A1, HNRNPM, APBB2, ESR1, G3BP1, IL13, PROZ, ADAM15, HELZ2, SLC5A11, LMAN2L, RPS6KB2, PPOX, ZNF318, ATP6V0E1, FAM32A, TH, CS, URB2, RNF175, LRRFIP2, ABHD14A-ACY1, RNF144A, BOD1, CMC2, KPTN, GCOM1, PNISR, TPO, SLC25A29, ST7, MTF2, EFL1, AP2S1, GSTO2, TXK, RNF40, MAL, EXOC7, COL6A5, RWDD2B, FAXDC2, KANSL2, TPST2, MYH9, CPNE2, BCAT2, TRAPPC2L, PRAME, STAU1, NFATC3, BIN1, LPAR2, TMEM263, ITIH4, MAD1L1, ERMAP, GHRHR, EIF4A2, TBCB, ZNF211, CD74, B4GALT3, USP39, CEP41, CCNJL, TP53I11, AGFG2, CHRND, EDC3, PLCZ1, EXTL3, GRB10, GABARAPL1, SPO11, RCN2, CCDC40, YWHAB, ABLIM1, CPNE4, FSCN3, MARK3, WDR45B, FBLN5, PARP12, ZDHHC8, PHF11, MYNN, UBL5, GUCY1A1, SLC9B2, PGC, ARHGAP12, TSPAN15, SDSL, UMPS, TOR1B, B3GLCT, ELP2, CNOT8, POLR1B, LSR, NSRP1, SMAD3, SNF8, ELOVL5, RETSAT, PCSK7, RABEPK, MLST8, ZNF620, TSTD2, L3MBTL2, ZNF497, HSDL2, AURKA, CALML4, C1RL, DCTD, NOL4, ROGDI, ATP5PB, NSFL1C, ESR2, C1orf159, PSMD12, BRD9, TSPAN1, ZNF532, SOX6, GARNL3, SLC25A19, CFAP61, P2RY6, TXN2, PDHB, CAPN6, EBPL, PTPN6, DCTN2, CACFD1, IRAK1, FYN, NOP2, RGS20
Column: 1471-2164-9-191-S2.xls-human_gene_list-ensembl_gene_id
Caption: of the adjacent cassette exons deposited in the Altsplice database of the ASD project ([**2**)  Additional file 2list of the adjacent alternative pairs in human and mouse, and the associated information  Click here for file

Paper: PMC2432081
